Source: Rummagene, which extracts columns of genes from supplementary tables. Genes are given as human symbols even where the study used another organism, and not in the table's order.

Genes (85): ACTB, ADGRF5, ANPEP, ATP1B1, ATP8A1, AURKA, BLM, BRCA1, C1orf116, CCNA2, CCNE1, CD247, CD274, CD3D, CD3E, CD3G, CD4, CD68, CD69, CD8A, CDKN3, CHGA, CLTC, COL4A3, CTLA4, CYP2B6, DLC1, DOCK9, DPP4, EDN3, ELP1, ERN1, FA2H, FANCI, FOSL2, FOXP3, GAPDH, GUSB, HEXIM1, HIF1A, HOPX, HPRT1, HSD17B6, IFT57, KIF14, KRT16, KRT40, KRT5, KRT6A, L1CAM, MB, MBIP, MDM2, MLANA, MRPL19, MYT1L, NCAM1, NKX2-1, OAZ1, PGK1, PIMREG, POLR2A, PRC1, PSMC4, PUM1, RPLP0, RRM2, SF3A1, SFTA2, SFTPB, SKIC3, SLC35A5, STMN2, SYP, TFRC, TP63, TPSAB1, TREM1, TRIM14, TUBB, TYMS, UMPS, XPO1, ZMYND10, ZNF236
Column: 41598_2019_41585_MOESM2_ESM.xlsx-Suppl_Table_3-Suppl_Table_3_NanoString_nCounter_Elements_probe_design
Caption: samples no other fusion genes besides ALK were tested routinely. Cohort II comprised of **1**  Supplemental Tables

Genes (95): ACTB, ADGRF5, ALK, ANPEP, ATP1B1, ATP8A1, AURKA, BLM, BRCA1, C1orf116, CCNA2, CCNE1, CD247, CD274, CD3D, CD3E, CD3G, CD4, CD68, CD69, CD8A, CDKN3, CHGA, CLTC, COL4A3, CTLA4, CYP2B6, DLC1, DOCK9, DPP4, EDN3, ELP1, ERN1, FA2H, FANCI, FOSL2, FOXP3, GAPDH, GUSB, HEXIM1, HIF1A, HOPX, HPRT1, HSD17B6, IFT57, KIF14, KRT16, KRT40, KRT5, KRT6A, L1CAM, MB, MBIP, MDM2, MET, MKI67, MLANA, MRPL19, MS4A1, MYT1L, NAPSA, NCAM1, NKX2-1, NRG1, OAZ1, PDCD1, PGK1, PIMREG, POLR2A, PRC1, PSMC4, PUM1, RET, ROS1, RPLP0, RRM2, SF3A1, SFTA2, SFTPB, SKIC3, SLC35A5, STMN2, SYP, TFRC, TP63, TPSAB1, TREM1, TRIM14, TTF1, TUBB, TYMS, UMPS, XPO1, ZMYND10, ZNF236
Column: 41598_2019_41585_MOESM2_ESM.xlsx-Suppl_Table_3-Unnamed_1
Caption: samples no other fusion genes besides ALK were tested routinely. Cohort II comprised of **1**  Supplemental Tables

Paper: PMC6435686
